Paper: PMC8132202
Gene lists read by software from the paper's tables and supplementary files (Rummagene). Names were converted to human gene symbols, whatever the organism studied; row order is not kept.

Column: mmc1.doc-2-Top_1_Diseases_or_functions_annotation_Female_genital_tract_serous_carcinoma
Caption: Supplementary data 1
Genes (22): COL3A1, FRZB, AEBP1, DST, FOXG1, GPRASP1, ECM2, CACNB2, ADH1B, FOXA2, APOD, FILIP1L, EPHA3, COL11A1, DIRAS3, ABCA8, CFB, AKAP19, ACTG2, FBLN1, CDH11, EDNRA

Column: mmc1.doc-2-Top_1_Diseases_or_functions_annotation_Female_genital_tract_serous_carcinoma_1
Caption: Supplementary data 1
Genes (22): KCNMA1, LRRC17, IL33, HEPH, KIT, INA, MUC16, MFAP4, IGFBP5, JAM3, IGFBP4, HLF, GUCY1A1, PAEP, ITLN1, ITM2A, LRP8, NAP1L3, LUM, PDGFRA, LAMP3, MYH11

Column: mmc1.doc-2-Top_1_Diseases_or_functions_annotation_Female_genital_tract_serous_carcinoma_2
Caption: Supplementary data 1
Genes (19): PRUNE2, TUBB2A, THBS2, TMEM176B, TSHZ3, PGR, TEK, SLIT2, RNASE4, SFRP4, VCAN, PTGIS, RGS2, PDK4, SFRP1, PDLIM3, PLN, VAV3, TIMP3

Column: mmc1.doc-4-Symbol
Caption: Supplementary data 1
Genes (23): PLCL2, ASPN, B3GALT2, TCEAL7, ADH1C, SHISA2, CDH11, ADH1B, NEGR1, FABP4, ITM2A, SYTL2, GBA3, PDGFD, DNAJB13, PRRX1, NDP, PKHD1L1, ENPP3, AKR1B10, AKT3, KIT, PRUNE2
